Source: Rummagene, which extracts columns of genes from supplementary tables. Genes are given as human symbols even where the study used another organism, and not in the table's order.

Genes (12): DCLK1 IL13 JAK1 JAK2 JAK3 MUC2 SOX9 STAT1 STAT2 STAT3 STAT4 STAT6
Column: mmc1.docx-0-Gene

Paper: PMC11954915
